Source: Rummagene, which extracts columns of genes from supplementary tables. Genes are given as human symbols even where the study used another organism, and not in the table's order.

Genes (5): IL6R, GLP1R, GPRC6A, RUNX2, TNFRSF1A
Column: 13018_2025_Article_6300.nxml-Table_4-Receptor

Paper: PMC12509403
